Paper: PMC12433003
Gene lists read by software from the paper's tables and supplementary files (Rummagene). Names were converted to human gene symbols, whatever the organism studied; row order is not kept.

Column: 13059_2025_3754_MOESM2_ESM.xlsx-Table_S10-Unnamed_3
Genes (82): CR1L, RPSA2, IL1R2, CARD11, PLXNA4, WDFY4, RGS6, BORCS8, NLRP13, CNTN5, SHROOM3, NGB, IGF1, ROBO2, ALPL, TNC, TPRG1, MAL, RPH3A, MFGE8, RFLNA, FRMD4A, ZP3, HOXC8, DRC7, SNTG1, HIVEP3, SLC7A10, HS3ST2, DLG2, ZNF804B, RYR2, TMEM114, RAB3B, LIPG, HMCN2, PKHD1, ANO2, MGAM2, KCNH7, CNTNAP5, SLC25A21, EFHB, RYR3, DCDC1, LIN54, EPB41L3, CCDC171, CADM2, GCNT1, BEAN1, GRIK3, MAP4K4, FCN1, CDH12, SLC24A2, GLT1D1, HSPA12A, ADAMTS14, DGCR2, UBE2U, LMTK2, ZMAT4, CDK12, ADGRE2, EFCAB8, FSCN2, SV2B, PALLD, SHISA9, KLK6, PKD2L1, IGSF21, NECTIN1, HAVCR1, VDR, AMPH, FEZ1, SLC24A4, EPHX2, ALOXE3, ERBB4

Column: 13059_2025_3754_MOESM2_ESM.xlsx-Table_S11-Unnamed_13
Genes (29): FXN, MARCHF6, GIPC1, ATXN3, LRP12, AFF3, RFC1, DAB1, STARD7, BEAN1, TOP6BL, CBL, SAMD12, TBP, DIP2B, TCF4, TNRC6A, HTT, CNBP, MAB21L1, YEATS2, FRA10AC1, DMPK, C9orf72, ZNF713, RAPGEF2, ATXN10, XYLT1, ATXN1
